Paper: PMC3898241
Gene lists read by software from the paper's tables and supplementary files (Rummagene). Names were converted to human gene symbols, whatever the organism studied; row order is not kept.

Column: 1471-2202-15-16.nxml--Gene
Caption: The analysis used the mRNA expression data of **1**  The analyzed G protein-coupled receptorsGRM1GRM2GRM3GRM4GRM5GRM6GRM7GRM8GABBR1GABBR2DRD1DRD2DRD3DRD4DRD5ADRA1AADRA1BADRA1DADRA2AADRA2BADRA2CADRB1ADRB2ADRB3HTR1AHTR1BHTR1DHTR1EHTR1FHTR2AHTR2BHTR2CHTR4HTR5AHTR6HTR7CHRM1CHRM2CHRM3CHRM4CHRM5HRH1HRH2HRH3HRH4BDKRB1BDKRB2CCKARCCKBRCRHR1CRHR2GALR1GALR2GALR3MCHR1MCHR2MC1RMC2RMC3RMC4RMC5RNPY1RNPY2RPPYR1NPY5RNPY6RNTSR1NTSR2OPRM1OPRD1OPRK1OPRL1HCRTR1OXTRSSTR1SSTR2SSTR3SSTR4SSTR5TACR1TACR2TACR3TRHRVIPR1VIPR2AVPR1AAVPR1BAVPR2ADORA1ADORA2AADORA2BADORA3P2RY1P2RY2P2RY4P2RY6P2RY11CNR1CNR2
Genes (97): OPRD1, DRD3, BDKRB1, HRH4, GRM2, GALR2, MC2R, NPY5R, DRD4, HTR7, GRM5, CRHR2, GALR3, ADRB2, DRD5, VIPR1, NPY1R, CNR1, SSTR4, HTR1F, ADRA1A, P2RY2, CRHR1, SSTR1, MC5R, HTR5A, NTSR2, SSTR2, MCHR2, TACR2, HTR2A, GRM4, NPY2R, ADRA1B, MCHR1, HRH3, GABBR2, CCKAR, HRH2, TRHR, GRM1, OXTR, P2RY11, HTR6, CHRM1, BDKRB2, CHRM4, HTR1A, TACR3, AVPR1B, DRD2, OPRK1, SSTR3, ADRA2C, ADORA1, ADRA2A, CNR2, ADORA3, HTR1D, ADORA2A, DRD1, AVPR2, ADRB3, GRM3, GRM7, SSTR5, MC4R, TACR1, P2RY6, CHRM2, GABBR1, MC1R, GALR1, ADRA1D, ADRB1, HTR4, HCRTR1, GRM6, HTR2B, HTR1B, HTR1E, CCKBR, ADRA2B, OPRL1, CHRM5, GRM8, ADORA2B, P2RY1, CHRM3, NTSR1, HRH1, AVPR1A, MC3R, OPRM1, VIPR2, HTR2C, P2RY4
